Paper: PMC6418098
Gene lists read by software from the paper's tables and supplementary files (Rummagene). Names were converted to human gene symbols, whatever the organism studied; row order is not kept.

Column: 41598_2019_Article_40976.nxml--Protein_name
Caption: after input of random amino acid sequences. The predicted epitope sites were analysed using BepiPred-**2**  Representative for identified potential antigenic proteins for antibodies regulated in ADSOS1TNFRSF21ATMS100A1SP4GNPATCNTN2
Genes (7): ATM, CNTN2, GNPAT, S100A1, SOS1, SP4, TNFRSF21
